Paper: PMC12746518
Source: Rummagene, which extracts columns of genes from supplementary tables. Genes are given as human symbols even where the study used another organism, and not in the table's order.

Column: CPT-119-84-s001.docx-0-gene_name
Genes (30): ADPRS, AGO1, ALG5, AMD1, ARHGAP19, CCDC117, CCL27, CIMIP2B, COQ8A, DGKD, GNAQ, GNMT, GRHL1, KIF18A, LIN7B, METTL15, NARS2, NIPSNAP3B, PARP12, PSEN2, RBM44, RPF2, SAYSD1, SHC2, SLC25A23, SOAT1, SRGAP2B, TMX1, ZDHHC16, ZNF562
